Paper: PMC12106391
Source: Rummagene, which extracts columns of genes from supplementary tables. Genes are given as human symbols even where the study used another organism, and not in the table's order.

Column: Table1.xlsx-Supplementary_Table_1-Unnamed_1
Genes (197): ABCB1 AGER AKT1 ALCAM ALOX5AP ANK3 ARHGAP24 ARID1A ATP8B4 BAX BBC3 BCL2 BCL2A1 BCL2L1 BCL3 BCOR BCR BHLHE40 BIRC2 BIRC3 BIRC5 BNIP3 BRCA2 CCDC57 CCL2 CCL20 CCL3 CCL4 CCL5 CCND1 CCR5 CD40 CD44 CD58 CD69 CD74 CD83 CD86 CDK4 CDK6 CDKN1A CFLAR CHD9 CMIP COL1A1 COL7A1 CREB1 CSF1 CSNK2A1 CSRP1 CTNNA1 CTSB CXCL1 CXCL10 CXCL2 CXCL3 CXCL5 CXCL8 CXCR4 CYTH1 DENND1A DST DUSP22 EBI3 EDN1 EGR1 EHD1 ELF3 ENTPD1 EPAS1 ERAP1 ETV6 F3 FCGRT FCHSD2 FLT1 FN1 FNDC3B GADD45B GADD45G GATA3 GRAMD1A GSTP1 HDAC1 HECW2 HIF1A HIVEP1 HIVEP2 HOOK2 ICAM1 IER3 IL10 IL18 IL1A IL1B IL23A IL2RA IL4I1 IL6 IRAK2 IRF1 IRF4 IRF7 KDM2A KDM6B KSR1 LIMS1 LITAF MAML2 MAT2A MCL1 MED15 MICA MKNK2 MMP14 MMP2 MMP9 MTSS1 MYB MYC MYH9 NCAM1 NCOR2 NEK6 NFATC1 NFKB1 NFKB2 NFKBIA NFKBIE NFKBIZ NOD2 NOLC1 NR4A1 OPTN PACSIN2 PALLD PCBP1 PCK2 PFKFB3 PIGR PLAU PLAUR PLCG2 PLLP POLA2 POU2F2 PPARA PPARD PTGS2 PTMA PTP4A2 PTPN13 PTX3 RALGDS RARA RBMS1 RIPK2 RNF145 S100A6 SERPINE1 SIRT1 SLC25A27 SLC3A2 SMAD3 SNAI1 SOCS3 SOD2 SPIDR ST3GAL2 STAT1 STAT3 TANC1 TAPBP TBL1XR1 THBD THOC1 TIMP1 TJP2 TNC TNF TNFAIP3 TNFRSF10A TNFRSF10B TNIP1 TNS3 TP53 TRAF1 TRAF2 TRAF3 TRIB3 UBE2D3 VEGFA XIAP ZC3H12A ZFP36L2 ZMIZ1 ZNF438

Column: Table2.xlsx-Gene_stat1-Unnamed_1
Genes (942): A2M AAK1 ABCA10 ABCA13 ABCC1 ACACA ACBD6 ACOT7 ACSL5 ACTA2 ACTB ACTR3C ADA ADAMTSL3 ADAR ADCY7 ADGRG1 ADPGK ADTRP AFF1 AGFG2 AGGF1 AGO2 AGTPBP1 AGTRAP AHNAK AHRR AIM2 AIMP1 AK2 AK9 AKAP13 AKR1B15 ALCAM ALDH1A1 ALDH1A2 ALPK2 AMPD3 ANAPC4 ANK3 ANKRD44 ANKS6 ANO6 ANXA1 ANXA2R AP3D1 AP3S2 APC APOE APOL4 APOL6 APP ARHGAP15 ARHGAP25 ARHGAP26 ARHGEF10L ARHGEF2 ARHGEF3 ARHGEF7 ARID1A ARID5B ARSG ASAP1 ASGR1 ATG4C ATP10D ATP11C ATP6V0A1 ATP8B4 ATR ATXN1 ATXN7 B3GAT3 B4GALT4 BACH2 BANP BAX BBS2 BCAR3 BCAT1 BCL11A BCL2 BCL2L1 BCL2L14 BCL3 BCL6 BCOR BHLHE40 BIN1 BLCAP BLVRA BOD1 BRD8 BST2 BTBD1 C1QTNF1 C1QTNF6 C1S C2CD3 C4orf33 C6orf47 CA13 CABLES2 CACNA1A CACNA2D4 CARHSP1 CASP4 CASP7 CASP8 CCDC12 CCDC51 CCDC7 CCDC88C CCDC9 CCL2 CCL3 CCND1 CCND2 CCND3 CCR1 CCR5 CD109 CD14 CD180 CD274 CD40 CD44 CD59 CD82 CD83 CD86 CDC14B CDC42EP3 CDC42SE2 CDC7 CDH23 CDK19 CDK5RAP2 CDK6 CDKL3 CDKN1A CELF1 CEMIP2 CENPF CEP162 CEP250 CEP57L1 CFAP298 CFAP46 CFB CFLAR CHD9 CHN2 CHST15 CIB1 CIITA CISH CITED4 CLASP1 CLIC2 CLIP1 CLIP2 CLIP4 CMKLR1 CMTM7 COA4 COL1A1 COMMD7 CPQ CREB5 CREM CRYBG1 CSF1 CTSB CTSL CUEDC1 CUTA CUX1 CXCL10 CXCL11 CXCL8 CXCL9 CYBB CYBC1 CYP1B1 CYTH1 CYTH4 DAPK1 DCLRE1C DDX50 DDX55 DENND3 DGKG DHRS7B DIAPH1 DICER1 DIMT1 DMXL2 DNAJB12 DNAJB14 DNM2 DNMT1 DOCK10 DOCK4 DOCK8 DPYSL2 DRAM1 DSE DST DTNB DTNBP1 DUSP10 DUSP22 EARS2 ECE1 EDEM2 EDN1 EEF2K EHD1 EIF2AK1 EIF2AK2 EIF2AK3 EIF4E ELF1 ELL ELMO1 ELP3 EMC2 ENPP2 EPB41L3 ERCC1 ERGIC1 ERN1 ERP27 ESR1 ESR2 ETV6 ETV7 EXPH5 FAM120A FAM120C FAM78A FAS FBP1 FBXL5 FBXO5 FBXW7 FCGR1A FCGR3A FCGRT FCHSD2 FCRL5 FGGY FHAD1 FIG4 FKBP5 FLOT1 FNBP1 FNDC3B FNIP2 FOS FOXK1 FOXN3 FOXO3 FOXP1 FOXP3 FRMD4B FRYL FSIP2 FUT8 FYB1 FYN FYRD1 FZD5 GAB2 GAK GALNT10 GALNT3 GAS7 GATA3 GBF1 GBP1 GCLM GCNT2 GEN1 GGPS1 GGT1 GLIPR2 GLIS3 GLS GLUD1 GM2A GMPPB GNA12 GNAI2 GNS GOLGA2 GPATCH4 GPCPD1 GPD2 GPR107 GPR132 GPR141 GPR68 GRAMD1A GRAMD1B GRB2 GRK2 GSAP GSE1 GSK3A GSN GSTK1 HCFC1 HCK HDAC4 HDAC7 HDAC9 HECTD1 HELZ HERC2 HIKESHI HIVEP2 HIVEP3 HK1 HK2 HLA-DMA HLA-DMB HLA-DQA2 HLA-DRB1 HLA-E HLX HM13 HMOX1 HNRNPR HOOK2 HOXA1 HPCAL1 HSD17B12 HSP90AA1 HSPB1 ICAM1 ICE2 IDNK IDO1 IDO2 IER5 IFI27 IFI35 IFI6 IFIT1 IFIT2 IFIT3 IFITM1 IFITM3 IFNGR1 IFNGR2 IFNLR1 IFT43 IGF1R IGF2R IGFLR1 IKZF4 IL10 IL12RB1 IL15 IL16 IL18BP IL1B IL1R1 IL21R IL2RA IL4R IL6 IL6R IL6ST IL7R ILDR1 ILF3 INCA1 INO80 INPP4A INPP5D INTS8 IPCEF1 IPO8 IQGAP2 IQSEC1 IRF1 IRF2 IRF7 IRF8 IRF9 ISG15 ISG20 ITGB2 ITPR1 JADE2 JAK2 JMJD1C JUN JUNB KCNIP4 KCNJ15 KDM6B KIAA0040 KIF21A KIF2A KIT KLF6 KLF7 KLF9 KLHDC4 KLHDC8B KLHL6 KTN1 KYNU LAP3 LAPTM4B LAPTM5 LARGE1 LCMT2 LCP2 LDLR LGALS3 LHFPL2 LIMD1 LIMS1 LIPA LITAF LMNA LMO2 LPP LRCH1 LRRFIP1 LTB4R LY96 LYN LYPD5 MACF1 MAD1L1 MAML3 MAN1A1 MAP2K5 MAP3K5 MAP3K8 MAPKAPK3 MARK3 MAT2A MBNL1 MBP MCF2L2 MCL1 MCTP1 MED15 MED16 MEF2D MET METTL9 MGAT1 MGLL MGRN1 MIIP MITF MKNK1 MMP2 MMP9 MN1 MNT MOB3A MOB3C MPHOSPH8 MPZL1 MRPL32 MRPS18A MRTFA MSN MTHFD1L MTMR1 MTMR9 MTSS1 MUC1 MVP MX1 MYC MYD88 MYH9 MYO15A MYO18A MYO9B MYOF N4BP1 NAA35 NABP1 NCF2 NCOA7 NCOR2 NDST1 NDST2 NDUFA12 NDUFA9 NDUFAF6 NEDD4L NEDD9 NEK6 NET1 NEURL3 NFATC3 NFE2L2 NFKB1 NFKBIZ NLK NLRC5 NLRP3 NMI NOX5 NPRL2 NPTN NR3C1 NR4A2 NRP1 NRP2 NSFL1C NXT1 OAS1 OAS2 OAS3 OASL OPRM1 OSBPL3 P2RY6 PACSIN2 PALLD PAM PARP14 PDE4B PDE4D PDE4DIP PDE6B PDGFB PFKFB3 PGK1 PGS1 PHACTR2 PHGDH PHYKPL PIK3AP1 PIK3R5 PIM1 PIP4K2A PITPNB PKIG PLAC8 PLAU PLB1 PLCB1 PLCG2 PLCL1 PLEC PLEKHA2 PLEKHG3 PLEKHO1 PLSCR1 PLXNC1 PMAIP1 PML PNISR PNPLA4 POGZ POLA1 POLR1A POLR3C POU2F2 PPARA PPFIBP2 PPIP5K2 PPM1H PPP1R12A PPP2R1B PPP2R3A PRDM11 PREX1 PRICKLE1 PRKACB PRKAG2 PRKCB PRKCD PRKCE PRKCH PRKD3 PRPF31 PRUNE2 PSMA2 PSMB9 PSMD1 PSTPIP2 PTGS2 PTK2B PTK6 PTP4A2 PTPN2 PTPRE PTPRJ PTTG1IP PWP2 RAB31 RAB3GAP2 RAB40C RAD51B RALGDS RAP1GAP2 RAPGEF1 RAPGEF2 RARA RASA3 RASGEF1B RASSF2 RASSF4 RASSF5 RBAK RBFOX3 RBM42 RBM47 RBMS1 RBPJ RCN1 RCSD1 REPS1 RERE REV3L REXO1 RFTN1 RFX3 RGMA RGS12 RHBDD2 RHBDF2 RHOB RHOF RIMS3 RIN2 RIN3 RIPK1 RIPK3 RIPOR2 RNF130 RNF145 RNF213 RNF220 ROBO1 RPAP1 RPGR RPS16 RPS24 RPS6KA2 RPS9 RREB1 RSAD2 RTN4 RUNDC1 RUNX1 RXYLT1 S100A10 S100A11 SAFB SAMD4A SAMSN1 SBNO2 SCAMP2 SCARB1 SCHIP1 SEC14L1 SEMA4B SEMA4D SERTAD3 SFTPB SGK1 SGMS1 SH2B3 SH3BP2 SH3BP5 SH3KBP1 SH3TC1 SIK3 SKI SLA SLC12A8 SLC16A3 SLC1A2 SLC1A3 SLC25A37 SLC35C1 SLC35D2 SLC44A2 SLC4A8 SLC6A6 SLC7A7 SLC8A1 SLC9A5 SLCO3A1 SMAD3 SMARCA4 SMC4 SMCO4 SMG1 SMG6 SNAPIN SND1 SNRNP27 SNX10 SNX29 SNX30 SNX8 SOCS1 SOCS2 SOCS3 SOCS4 SOCS5 SOCS6 SOCS7 SOD2 SP110 SPAG4 SPIDR SPIN1 SQOR SRC SREBF1 SREK1IP1 SRGN SSBP4 ST3GAL1 ST3GAL2 ST3GAL5 ST6GAL1 ST6GALNAC2 STAG1 STAT2 STAT3 STEAP4 STK10 STK40 SUB1 SUSD1 SUSD6 SVIP SYK SYMPK SYS1 TACC1 TACC2 TADA3 TAF15 TAF1B TAOK3 TAP1 TBC1D1 TBC1D14 TBC1D2B TBC1D5 TBXAS1 TCAF2 TCF3 TCF4 TCF7L2 TDG TEP1 TESC TESK2 TFEB TGDS TGFBI TGM2 THADA THBS1 THOC7 TIAM1 TIAM2 TICAM1 TIMP1 TIMP2 TLE4 TMEM216 TMEM33 TMOD3 TMX3 TNFAIP3 TNFAIP8 TNFRSF1A TNFRSF8 TNFSF13B TNFSF8 TNIP1 TNIP2 TNK2 TNS1 TNS2 TNS3 TP53 TP53BP1 TPCN1 TPK1 TPRN TRAF1 TRAPPC9 TRIM25 TRIM69 TRIO TRPM3 TRPS1 TSPAN14 TSTD2 TTC17 TTC32 TTC34 TTC7A TTC7B TUBA1C TUBGCP5 UBC UBE2R2 UBR1 UBR4 UBXN8 UNC45A UPP1 UQCRFS1 USP10 USP48 UTP14A UTRN VCL VEGFA VMP1 VOPP1 VPS13C VPS33B VPS53 VRK2 VSIR WDR17 WDR59 WIPF1 WIZ XXYLT1 XYLT1 YJU2 YOD1 ZBED5 ZBTB7B ZC3HAV1 ZCCHC2 ZEB2 ZFAND4 ZFP1 ZFP30 ZFP36L1 ZMIZ1 ZMYM3 ZNF107 ZNF12 ZNF124 ZNF140 ZNF155 ZNF169 ZNF17 ZNF175 ZNF181 ZNF184 ZNF19 ZNF200 ZNF205 ZNF222 ZNF224 ZNF225 ZNF226 ZNF227 ZNF23 ZNF230 ZNF235 ZNF24 ZNF25 ZNF251 ZNF254 ZNF267 ZNF268 ZNF273 ZNF282 ZNF283 ZNF284 ZNF302 ZNF320 ZNF331 ZNF333 ZNF337 ZNF33B ZNF343 ZNF354A ZNF367 ZNF398 ZNF41 ZNF417 ZNF418 ZNF419 ZNF460 ZNF490 ZNF496 ZNF510 ZNF519 ZNF524 ZNF529 ZNF544 ZNF546 ZNF550 ZNF567 ZNF582 ZNF585A ZNF589 ZNF596 ZNF599 ZNF613 ZNF619 ZNF630 ZNF655 ZNF669 ZNF670 ZNF680 ZNF689 ZNF713 ZNF721 ZNF746 ZNF764 ZNF777 ZNF778 ZNF782 ZNF786 ZNF79 ZNF8 ZNF81 ZNF84 ZNF879 ZSWIM6

Column: Table3.xlsx-Gene_irf3-Unnamed_1
Genes (66): ABCA7 ABCB9 ABHD2 AKAP8L APOBEC3C APOBEC3D APOBEC3F APOBEC3G ARL16 BABAM1 BCAS3 BST2 CCDC61 CCL5 CDCA3 CEP131 CLK3 CNOT3 CNPY3 CRAMP1 CREB3L4 CXCL10 CYTH2 DCAF15 DDX39A ERCC2 FBXO24 FOXK2 GLCCI1 GPR108 GTF3C5 GTPBP6 HGS IRF7 KCNAB2 KMT5A KMT5C LMBR1L LRRC45 MED24 MVD NARF NUBP2 PABPN1 PHPT1 PRPF31 PURA RAB11B RAB4B RFX1 RHPN1 RPL18A SHARPIN SLC25A28 TCF3 TEPSIN TMEM161A TMEM94 TPCN1 TRAF2 TYK2 WBP1 XRCC3 ZNF574 ZNF691 ZNF775

Column: Table4.xlsx-Supplementary_Table_4-Unnamed_1
Genes (21): CCL2 CCL3 CCL4 CCL5 CCR5 CD14 CD86 CSF1 CXCL1 CXCL10 CXCL11 CXCL2 CXCL8 CXCL9 CXCR4 IL10 IL1B IL23A IL6 TNF VEGFA
